Gene lists read by software from the paper's tables and supplementary files (Rummagene). Names were converted to human gene symbols, whatever the organism studied; row order is not kept.

Genes (45): NPNT, BCL11A, SFTPA2, ENTREP3, DPP9, ELF5, NXPE3, LINC02210-CRHR1, TMPRSS2, JAK1, KCNN3, ARHGEF2, PLEKHA4, FBRSL1, TRIM46, MAPT, SLC22A31, LMNA, NAPSA, FUT2, IL10RB, ABO, ATP11A, IFNAR2, SACM1L, IRF1, IFNA10, SLC6A20, AK5, LARS2, LZTFL1, CDC37, ZKSCAN1, ADAT1, OAS1, MYL3, HIP1, TYK2, WNT3, MUC4, PLSCR1, PLEKHM1, SYT11, GIPC2, THBS3
Column: 42003_2023_4805_MOESM4_ESM.xlsx-Supplementary_Data_1-Unnamed_5
Caption: genetically correlated with VTE in five (Fetal DNase I hypersensitivity sites (DHS), H3K4me1, H3K9ac H3K2**7**  Supplementary Data 1–12

Genes (7): F5, PROCR, F11, FGG, ZFPM2, ABO, TSPAN15
Column: 42003_2023_4805_MOESM4_ESM.xlsx-Supplementary_Data_2-Unnamed_5
Caption: genetically correlated with VTE in five (Fetal DNase I hypersensitivity sites (DHS), H3K4me1, H3K9ac H3K2**7**  Supplementary Data 1–12

Paper: PMC10120502
